Paper: PMC9280916
Gene lists read by software from the paper's tables and supplementary files (Rummagene). Names were converted to human gene symbols, whatever the organism studied; row order is not kept.

Column: v1.xml-TABLE_3-Gene_Expression_in_Adipogenic_Medium; v1.xml-TABLE_3-Unnamed_3
Genes (11): ACTA2, CD36, CEBPA, FABP4, IGF1, KCNK3, MPZL2, MTUS1, PRDM16, UCP1, ZIC1
